Gene lists read by software from the paper's tables and supplementary files (Rummagene). Names were converted to human gene symbols, whatever the organism studied; row order is not kept.

Genes (1818): GADD45A, CCL3L1, FKBP1A, GPM6B, SLC12A6, NRP2, KLF4, PTK2, CDKN1A, SCN3B, PSME4, BAG3, HERPUD2, ANGPT2, MAST4, POGLUT3, FOXO3, CX3CL1, CHSY1, BLTP1, APLP1, KAT6B, PPP3R1, SRF, PCDH17, RNF19A, CYSLTR2, CEBPD, SLC17A6, ZRANB1, ADAM17, NR5A1, MDFIC, PHLDA1, TAGAP, JPT1, IFI27, ATP1B3, NNAT, CWF19L2, PER3, S100A9, ELN, NUCB2, NHERF2, LDHA, SNAI1, UGCG, ASAH1, KBTBD11, TASOR2, UBC, VGLL4, IKZF2, TAP1, HYCC2, CD53, RPLP2, ARHGEF6, ZC3H12C, RARB, TNF, MAP3K20, ABCG1, PIK3CA, RHOJ, EPHX1, NCOA3, SYK, CLDN7, TRIM22, KLF6, TIMP1, CNN3, ZNF548, CD4, NREP, CAMK1D, GBP3, SHANK3, CSNK1D, FBN1, PSAP, S1PR1, CCND1, NRN1, BIRC6, TUFT1, RASAL2, HSP90AA1, IER5, CLIC4, COXFA4L3, KCNJ2, SEMA5A, ARL15, CCNL1, MT1F, MAOB, CYGB, CH25H, ANKRD11, EGR2, GYG1, TPX2, CDC37L1, VMP1, ADAMTS4, ANXA3, IGFBP4, FMNL2, PLXNC1, ZNF532, RAPH1, PTPRG, CENPE, BRI3, AQP1, RHOG, QSER1, RGS4, CFAP20, COL4A1, BCAT1, CEMIP2, CEP126, LMO2, FAM107B, FKBP15, SYTL2, TXNRD1, PIM2, CTSO, MYL12A, ITM2B, UNC5B, PDLIM1, B3GNT5, SQSTM1, PTGS1, HHEX, SOCS3, THY1, MYLIP, SPCS3, ITGB1, CYB5D1, NRIP3, TPPP3, DYNC2I1, BHLHE40, SCG3, ANTXR1, BTN3A2, SAT1, DUSP16, LRRFIP1, TMX1, CCL20, TLE4, NR4A2, MAP3K2, RORA, HLA-A, NRP1, FAM76B, EPS8, ZBTB38, SORT1, NLN, NNMT, PRPF38A, SNX9, RALB, WASHC4, PAPOLG, PITX1, RGCC, PTMA, OSBPL11, TMEM59L, CHD7, RAP1A, MYO1C, CREB5, OSTF1, WDFY2, ZDHHC14, PTPRJ, NCOA7, B4GALT1, APOL6, DYRK2, MAP1B, AP1B1, KLHL36, EFNB2, RASGEF1B, MYO9A, COL6A1, IER5L, CALD1, DPP6, SLC20A1, NAB1, HBEGF, MAP3K8, CRYGD, JUNB, PHYKPL, ZNF22, PCNX1, DLC1, KLF10, PLIN3, LGALS3BP, IQGAP2, SYNE2, MT1X, SLC3A2, MXRA7, SYP, CDKN2A, GIMAP7, IRAK2, PIK3AP1, JMJD1C, KIAA1217, MARCKS, TCEAL5, PHF20, CREBBP, ATP1B2, PLAT, CALY, RAB11FIP1, PEG3, TMX3, LNPEP, MDK, ACTN1, LMNA, SEC14L1, SLC26A2, SLC43A2, RND3, TNFAIP3, LGALS3, HCK, ATXN7, NUSAP1, MID1, KCNA5, HLA-B, DYSF, SYNPO, CCNYL1, ELK3, EPCAM, TCF12, CHD2, PEA15, ZNF292, CD99, SLC1A3, TBL1X, DAAM1, CPM, ZBTB7A, RPS27, OLFML3, GPX3, ZNF503, BAMBI, HSPH1, MON1B, OLFML2B, LRP1, TOB1, IGFBP3, SPECC1, XPO6, ZCCHC24, LY86, ACER3, ZNF618, MCAM, USP3, MEF2D, RIPOR2, RAB8B, CMIP, ZNF423, SRGAP1, SSH2, CFAP44, BLVRB, SLC5A3, KCNQ3, SLC1A5, DDX21, SDC3, GFOD1, AR, ZFP36L1, HLA-F, NAV1, CELF2, AKAP13, TMEM255A, TAF9, SH3BGRL3, GM2A, REV3L, GCLC, GABRB3, RAPGEF2, IFNGR2, ARHGAP21, TSC22D1, SUSD6, RTN1, DOCK9, ARPC5, ZBTB2, SYNGR2, CA2, SREBF1, WHAMM, SLC38A11, PAPPA, NCKAP1L, ASXL3, VPS37B, SULF1, CD74, XAF1, MMRN2, TRERF1, GAN, GLCCI1, MT2A, CHMP1B, SETD2, FCGR2A, PLXNA2, PTP4A3, CALB2, TAGLN3, MYO7A, FAM53C, ELOVL5, YPEL2, ANGPT1, CFL1, HSPE1, ZNF281, ATP10D, PHACTR4, RPL39, SP1, PLP2, PLD3, HMOX1, OAS1, SNX27, PALD1, SUN2, ZYX, ZBTB16, SLC15A4, NPTX2, SLFN5, ABL2, PTPRN, CDH5, CD59, CYRIB, JUN, NBEAL1, HSPG2, LTBR, SELPLG, PPM1D, CYFIP1, MT-CO1, HSP90B1, NAMPT, REST, ETV3, CLIC1, KLF5, SLC30A1, DAPK1, AHNAK, H3-3A, CRYBG1, DDIT4L, NR4A3, PRSS22, TAPBP, IL18BP, INSR, PMEPA1, RHOB, HSPA5, CD63, PTPN12, DUSP1, LY96, CHORDC1, HOPX, MECOM, LAMB1, SLC16A3, TCF4, EVI2A, SPOCK2, BAZ2B, C2orf80, ST6GAL1, SCG5, SBNO1, CPVL, NPAS4, MYSM1, TMEM88, NECAB1, H1-2, DDIT4, ARHGEF40, CD302, CMTM6, LCOR, WWP1, DNAJB4, FAM107A, NR0B1, RBMXL1, NOTCH4, ANKRD36, GNAI3, SLC22A17, SPI1, KMT5A, SAMD9L, RPL37, SLC16A10, HLA-DRB1, PARVA, RLF, SIPA1L2, TBC1D1, ANXA2, HIPK2, LRRCC1, GPRC5B, SH3KBP1, EGR3, MAPKAPK2, CNTLN, VIPR1, ANP32A, GPCPD1, CD8A, PPP1R10, SMAP2, CD69, GNAI1, ZNFX1, ZNF703, CCNG2, GJD2, COL8A1, CACNA1H, ZNF430, PIK3C2A, ARHGAP6, CREB3L2, POFUT4, DNMT1, SMARCA1, ERF, HLF, OLR1, PXDN, KIF1B, COBLL1, SFRP1, AGTPBP1, CAMK2N1, LRATD1, MAP2K3, HLA-DOA, RADX, GCH1, SCML1, GOLGA4, AKNA, CHAC1, RAPGEF5, NKTR, EPB41L1, SH2B3, IGF2R, ZFAND2A, ALKBH5, TOPORS, DCLK1, CD163L1, TMX4, KMT2E, STK4, ATP2B1, COL4A3, JAM2, PLSCR1, ATP11C, PIK3R3, CCK, BMP5, HLA-DPB1, RPS12, IDH1, MEGF9, NFATC3, ID3, VGF, HLA-DRA, RB1, SRSF7, PLS3, TGFBR3L, LRCH1, FILIP1, RASD1, ITGA2, USP53, ITPRIP, STK17B, GNA13, USP11, ACSL3, SLC12A2, MYCBP2, GPSM3, FEM1C, NFKB2, S100A11, VEGFC, ALAS1, CD151, CXCL8, PITPNC1, LRP10, PDE5A, VAMP5, RCSD1, RNF44, PIP4K2A, FZD3, RBM22, FBXO32, PHF12, CCND3, TMEM123, MKNK2, FNIP1, ITPKC, SSR4, DSE, GABPB1, MAP4K4, PFKFB3, PPP1R18, PABPC4, PCSK7, NIPBL, HSPA1A, MXD1, AMIGO2, BST2, HPGD, RUNX1T1, RPS6KA5, SACS, CLU, SEZ6L, RCAN3, MKNK1, FKBP4, HIF1A, PRKDC, LRRIQ1, GNAI2, PRPF38B, APBB2, ATM, SKI, ADORA3, UGGT1, BCAM, TNS1, HOMER1, COL5A2, GPATCH2L, KIF5C, PLK3, GSAP, RASD2, CDC42EP4, TRIM24, TOP1, SLC16A7, HERC5, DST, CUX1, NCKAP5, IFITM3, SLC38A1, PDE3B, LHFPL2, ENG, VSIR, PID1, COL1A2, SPOPL, CHST11, KCNK3, POGLUT1, CKB, ITGA5, JOSD1, GPM6A, RNF125, ZFX, C7, TBC1D5, ECM1, CHML, DHCR24, NBL1, IPMK, BACE2, RNF168, ARG2, ECRG4, POU2F1, TMF1, SLC2A3, LGALS8, IL13RA2, GAS6, GIMAP4, REEP4, RASSF8, RIPK2, RPS19, ENAH, LMCD1, NUDT3, RAB31, SH3PXD2A, SDC4, EMP1, LPIN2, PLCB1, C21orf91, DUSP11, CDKN2B, MSR1, SLC32A1, CAST, JARID2, TSPAN18, TMEM43, MTHFR, UBE2S, NSG2, NUP58, RRBP1, H2BC5, NFATC2IP, ACAP2, GRN, TMPO, TBC1D9, PUS7L, NAF1, SIRPA, COL9A2, RARA, SRGAP2, ARPC3, TMEM165, PDLIM3, RPS28, SERPINB9, TMT1A, TNIK, EMCN, KLF2, GCA, IFI44L, ATP11B, SP100, TMEM97, MTHFD2, CAP1, SVIL, MSMO1, NHSL2, HK2, THSD7A, TXNIP, NFKBIZ, SMC6, TMSB10, FAM111A, EMB, KCTD12, TMEM154, ZNF844, YBX3, TMEM47, ZFYVE16, TTC3, MED13L, FOS, FGD4, ATXN1, TTN, CCDC68, ITSN1, SLC44A1, METTL21A, RBBP6, CTTNBP2NL, NPL, MCTP1, ACSL4, ST3GAL1, GOLGB1, HMGCR, STING1, SESN2, NAB2, KRT8, CRABP2, CLEC11A, SMAD7, P4HA1, DHTKD1, CCSAP, TUBA1B, RNF213, ST3GAL6, HEXIM1, CCL4, PTGS2, STX3, COXFA4, ANGPTL2, CWC25, TLCD2, TRIB2, PECAM1, CNOT6L, FSHB, IRS2, RNF149, MIDEAS, ABCA1, SIAH2, RPS2, EIF4EBP2, PPP1R15B, LYVE1, UBR2, ARID5A, PIM1, MT-ND4, SIRT1, FNBP1, DIS3, CEP63, CPLANE1, FMN1, UBALD2, NDRG1, B3GNT2, JAG2, HSPB1, UCP2, H3-3B, ENTPD1, PPP1R12B, WWTR1, ERBIN, PTPN6, SRGAP2B, PARP8, TAF1D, RNF122, TRA2B, CDK19, CEP68, BICD2, SNX18, PCDH9, STMN2, DUSP14, DNTTIP2, ARID2, RB1CC1, GEM, BASP1, ANXA1, IRAK3, PIK3R1, CTSH, IFIT3, PLPP1, CST3, HPCAL1, KLHL24, CCL4L2, PKD2, RASSF5, HMMR, PMP22, CLIC2, BTBD8, JAK1, STMN1, MBOAT2, PRKD3, GLIPR1, CCL3, NMB, GNG11, MDM2, FAM110A, NEK1, TTYH2, H2AC6, CTBP2, IQSEC1, ITGB5, KIF21A, ARID3A, PHACTR1, DENND3, CD83, P2RY13, APMAP, ABHD5, PLEKHG2, PACSIN2, MINDY2, MBP, ANKRD12, WAS, ATP2B4, CACNB4, SLC30A7, ABLIM1, ZNF652, PALMD, RNASE1, SOX5, PRKG1, GUCY1A2, PIP4P2, MAGED1, GNAS, PEG10, WASF2, ARHGAP23, SAV1, HLA-DQB1, MT1E, HSPD1, IL6R, ERCC4, TMEM130, KCTD20, ARL4C, ARID5B, AKAP9, IL6, NSD1, ENO1, GPR4, DENND11, RCN3, SLCO3A1, C1QC, MIER1, HAVCR2, RSAD2, S100A10, SYNJ2BP, CITED2, TAMALIN, MSX1, MLLT1, PTMS, INAFM2, VCL, CLN8, FRY, DHFR, TSC22D3, TLE3, DAB2, MERTK, ERN1, HSD17B11, NR3C1, WIPF2, USP51, ZCCHC12, USF3, ALDH1A1, MAP3K5, TGFB2, USP36, PLPPR4, MLH3, ASAP2, ADGRG1, PPP3CA, PPP1R15A, ZNF641, HMGCS1, DNAJA1, TSPAN1, RASA3, ABTB1, TENT5C, DNAJC27, GALNT2, NAV2, CCL21, CNN2, DNAJA4, MT-CO2, ATP1A3, TGFB3, SERTAD1, SRGAP2C, LRIF1, LRRC58, HLA-C, BRD2, NCEH1, PREX2, SLC11A1, TMEM176A, TSHZ1, SMCHD1, SULF2, E2F3, VPS26A, ZNF331, KATNA1, PPP2R5A, SIX1, TSPAN14, BTG1, ABI1, EFHD2, DNAJB5, TYK2, RCBTB2, HPS5, HSPA6, SIX4, SGK1, NINJ1, INA, MAFB, PDLIM7, CEP170, TPM4, ZNF37A, FYN, NR4A1, ADGRL4, TBXAS1, ASAP1, ZEB1, EDIL3, RGS21, CD37, PLEKHO1, TCF7L2, TMOD3, VWA5A, CCL2, LGMN, PPM1K, PRR13, SH3GLB1, KLHL8, ARL4A, MBNL1, CFH, PDGFC, TCEAL7, AP2A2, PPP1R3C, SORBS2, ARRDC3, RAB27A, MTDH, EP300, MAF, NEU1, GJA1, SPATA13, ARHGEF2, SPON2, KLF7, TMEM176B, ZNF117, COL22A1, LMO4, SLC25A25, RUNX3, AIDA, MXI1, IGFBP5, CCNH, ZNF33A, AFF3, WFDC2, ARC, ZEB2, PTPRC, GNG4, GCC2, RPS18, DOCK4, KRAS, CSRNP1, LY6H, CTSS, NT5DC2, CYYR1, ZFHX4, PNP, CEBPB, ADCY7, PRICKLE2, CELF4, DPYSL3, ISG20L2, NDEL1, ABHD2, ZDBF2, LONRF2, IL13RA1, GRAMD2B, MYO10, DDX18, ATP8B1, CNPY3, SLC38A2, RESF1, ALDH2, APOE, NSG1, NEFM, AFF1, FSCN1, LDLRAD3, FKBP14, CHD1, CNTRL, HOOK3, BHLHE41, FEZ2, CFLAR, LDB2, CKS2, MYADM, RASSF3, BOD1L1, FNBP1L, KLF3, ALOX5AP, CDKL5, SETX, HES1, CSGALNACT2, ACE, PXDC1, FCER1G, ZNF275, SNTB2, CEP295, TET2, SAMSN1, RASSF1, EMP2, LRRN3, SPINT2, FTL, TIMP3, SP110, EGFR, PWWP2A, ZFC3H1, SYTL3, NHSL1, PCSK5, PPP4R1, RBPJ, SIPA1L1, CAMSAP2, CCDC80, ACTR2, FZD7, MGAT1, INPP5D, TPP1, SLK, DRC11, IDS, LTBP4, GNB3, ERAP2, TRIB1, ERICH1, CPE, TNFSF13B, TPSB2, TNRC6B, SPATS2L, HEY1, LIMS1, TMCC3, BMP2K, PTPRM, DAZAP2, PCLO, SNX5, SUCLG2, JDP2, HECA, SETD1B, DIPK2A, PCDHB4, PLAUR, IRF2BP2, CCDC88C, SCG2, FRMD4A, GRK2, DDR2, GLS, AGO3, VWF, LRRC8A, CAPZA1, PIM3, JMY, TAGLN2, GBP4, ID2, VASP, B2M, IRF1, HSPA8, PCF11, GASK1B, PDE2A, KLF9, KLHL23, NTRK2, SOX4, LIMA1, CSF2RA, PGM2L1, MOSPD2, TUBB2B, NBN, SHISA2, MAN1A1, PTBP3, NASP, RBM5, TCEAL9, COL1A1, TIPE1, GRB10, CD14, DZIP1, ING1, USP15, HEG1, SOCS2, JCAD, RHBDF2, RCC2, MAFK, PCSK1N, CXCL12, ECE1, MAP1A, CSF3R, ELF1, LGALSL, TAF3, PODXL, SMC2, GDF15, SELENOP, PDE8B, NFKBID, PHC2, EHD4, CREG1, RIN2, UBE2D1, SGMS1, CHGB, SINHCAF, PATL1, IFI6, C3, HLA-DPA1, KLHL15, TUBB4B, RDX, ATP1A2, PLIN2, MACF1, ITGAX, GARRE1, IER2, IL1B, IPCEF1, CGAS, IGFBP7, PLEKHA2, STOM, HIC1, ORAI2, ZFP36L2, ITM2C, FBLN5, NCF2, ZC3HAV1, SOCS4, TENT4B, XRN1, WEE1, KLF13, FKBP5, MX1, C11orf96, RPS6KA3, GLRA3, TUBB2A, TSPAN5, ZNF189, TYROBP, ITGA6, GAB2, GJB7, YPEL3, SEMA7A, CD55, OXSR1, ZMIZ1, MEIS2, PDE7B, FLRT3, LRRC4, GNG2, H2BC21, CREB3L1, FTH1, MYOF, C4orf46, MID1IP1, GAS2L3, ZBTB20, IFIH1, IL1RAP, CDV3, EIF4A3, RPL12, CHKA, NRIP1, EGLN3, CD34, APOC1, PTK2B, PHLDB2, JAKMIP2, FILIP1L, YPEL5, EGFL7, ARL5B, CLDN9, F13A1, FOLR1, CILK1, RCAN1, BIN1, TNC, MTSS1, ZNF106, NFAT5, GAS1, CBL, RAI14, SMTN, DNAJB1, ADAM9, SERPINE2, FCN1, ITPR2, KANK2, DHRS3, CDC42EP3, FSTL3, USPL1, NFKBIE, RDH10, PDGFA, WNK3, LUZP1, NFIB, GBP1, PIK3IP1, PLXDC2, RPL29, DTX3L, NAGA, CASP8AP2, C1QA, SPP1, PTPRE, MRPL18, DSP, DNAJB6, KBTBD8, ZC3H13, ZFHX3, TMEM131L, PDE3A, KCNK1, APC, TAOK3, OGFRL1, PTPRB, ACTG1, SH3BP2, FRMD4B, ACTB, OAS3, INO80D, FAM53B, KMT2C, IFIT1, MCL1, RIOK1, UACA, ARHGAP25, ZBTB11, LAT2, SHPRH, ITM2A, BMPR2, SDCBP, MGAT4A, IRF7, ETV1, IKBIP, FRAT2, DBI, RND1, CAPG, SEZ6L2, CLMN, TENT5A, LYN, CEP78, FHL2, LRRFIP2, CDK2AP2, COL15A1, FNBP4, GALNT1, PERP, ITSN2, ADAM28, UBB, SFT2D2, HELZ, GBP2, TRANK1, SERPINI1, RAB3B, GIT2, AKAP12, TCEAL2, SLC7A8, ELL2, SESN3, PTN, CTSB, RGS1, NRBF2, DDX3Y, MEF2A, MLXIP, PHF11, CABLES1, PICALM, UTRN, GLUL, METRNL, HERPUD1, POLR2J3, GNG5, TOB2, ARHGAP29, CORO1C, SLC7A11, RICTOR, NUFIP2, RNF115, DSTN, LPP, FOXO1, NUP50, MBD2, TANK, SAMHD1, IGSF1, TUBA1C, LDLR, CCDC186, KLF12, PTPN1, FURIN, RBP4, BTG2, DPYD, PDK4, MAN2A1, HYAL2, TSPYL2, TUBA1A, DOCK11, IFI16, ID1, KDM6B, NOL8, KALRN, ITPR1, SPRED1, UVSSA, STAT3, RPS16, SH3BP4, SPRY2, PLVAP, CKAP4, CD163, HMGA1, FADS1, NCK2, BCL2L11, LEO1, ETS2, ITGA1, TSHZ2, ISYNA1, CREM, ITGA11, RPS29, ZFP36, S100A16, BEX2, CTSC, DOK6, NPC2, SPTBN1, BEX1, FXYD5, PPP4R3A, HLA-E, CSRP2, G0S2, SKIL, CTSD, CYP4F3, SLA, SKAP2, HSDL2, ELMO1, BEX3, S100A8, TULP4, CXXC5, PDLIM5, F11R, RRAD, HTRA1, SETD7, GPAT3, TUBB4A, CTXN1, MAPRE1, RGS2, SLC6A6, FOSB, RXRA, LPAR6, IVNS1ABP, SPTLC2, CYRIA, SHISA5, GATA3, GPATCH11, SPARCL1, SYNJ2, CREBRF, ACTC1, CHGA, TJP1, STIM2, SCN1B, DOCK2, TRIP11, DUSP4, RFX1, RNASET2, EEIG2, MCF2L, MALT1, ARHGDIB, FCGRT, ZFAND5, SLCO2B1, LMOD1, C1orf162, ELOVL2, LAPTM4B, THBS1, TUT7, DDIT3, MT3, ATP2A2, REL, THRB, QTMAN, RNPC3, SPARC, SEMA6A, ARID4B, EGR4, SMURF2, CCDC88A, GSN, SEMA6D, DMD, DLL4, OTUD1, RGS10, ARID4A, GABPB2, PLCG2, DIAPH2, NEDD9, KANSL1L, AUTS2, SGK3, CSGALNACT1, CPLX2, RCOR1, RBM24, RALBP1, PRRG4, DOCK8, DIAPH1, LTN1, PARVG, GTF2B, AMD1, ELAVL3, CLDN1, RCAN2, FAM89A, EML4, LIN7A, CENPF, ROCK2, LILRB1, TAB2, DCBLD2, MMP2, PAPSS2, TMSB4X, ETV5, PTAFR, P2RX7, IFRD1, EPHA2, TGFBR3, PPIF, MEF2C, SLC16A1, ENPP1, PSMB9, LIMCH1, SLC31A2, ARID1A, LETM2, EGR1, CDK12, SYT5, FOSL2, PAK1, RBMS1, CRISPLD2, RP2, MORC3, MAFF, CRIP2, LRATD2, RASEF, TPT1, NR1D1, HSPA1B, DIRAS3, ZCCHC2, APOL3, MARCKSL1, TP53I11, BCL6, JPH4, MAT2B, FAM13A, H4C8, CIDEB, NEFH, SCD, PRLR, GATM, THEMIS2, GAPVD1, RNF38, CPEB2, INPP4B, MT-CO3, PRCP, SPPL2A, ICAM1, MAGEL2, POLR1F, RNF19B, ESF1, SH3BP5, JAG1, TM4SF18, LAIR1, MYO1F, FAIM2, GADD45B, SHFL, HSPB6, SLC44A2, MYH9, F3, APPL2, NLRP1, KLF11, PLEK, NFKBIA, BNIP3L, MDM4, HMGB2, MAP7D3, ADGRL2, SORL1, MOB1A, SPRY4, JUND, PTPN13, CYBA, FOXC1, HSPB8, TNFSF10, UBR5, SP140L, RHOBTB3, CALR, BAZ1A, TGFBI, DCUN1D3, UCHL1, EPB41L2, OSBPL8, GAL3ST3, EDN1, ZBTB10, HLA-DRB5, SPOCK1, PNRC1, LY6E, LEPR, RBM47, MPRIP, ARHGEF7, CHIC2, CX3CR1, BTBD7, GNAL, ADRB2, OSBPL3, NPAT, SGMS2, CDC42SE1, CEP85L, PREX1, NCAPG, RAMP2, IL1A, TNFRSF10B, ATP1B1, PARP14, RYBP, RC3H1, INTS6, CITED4, USP10, SLC25A37, TACC1, CEP162, MAML2, MBOAT7, BAX, TNFSF12, PARP9, DEPP1, CIART, DDX3X, TIPARP, DOCK5, MSRB3, CD81, ST8SIA4, TFRC, TRIM56, FOXP1, CHST1, NPNT, WFDC1, TSPO, FER, CAMK2D, RASGRP3, TAC4, CRK, GAS7, STC1, VEGFA, CRIM1, PEX5, FERMT2, NFE2L2, ATF7IP, ITIH5, ATF5, PBXIP1, TDRD10, ARPC2, CPD, PTPN18, VWA1, SORBS3, SLC40A1, ARHGAP18, ITGB2, INSIG1, RGS16, ENO2, PTAR1, CSPP1, SNX10, CD9, DGKE, AGO2, SESN1, PSD3, ADD3, CEP350, ELK4, BCL2, RPLP1, PHIP, KBTBD2, KCNAB2, CCNL2, APOL1, NFATC2, NR2F2, GPRIN3, ESCO1, PDGFD
Column: Table3.xlsx-Tumor_markers_in_Fig_2C-Tumor_markers_in_Fig_2C

Genes (1815): ENAH, DTX3L, SLC3A2, HMOX1, DHFR, GCC2, ZC3H13, GIT2, ARL5B, CCL20, SMURF2, OAS1, CCND1, CHIC2, VEGFC, PRICKLE2, EIF4EBP2, MAFB, STOM, CLDN1, SNX9, PPP1R10, GLRA3, GALNT1, GLS, KCNA5, RPS19, TENT4B, RBP4, MYO9A, TNFRSF10B, MT-ND4, TRIM24, MBP, GAS6, IFI27, E2F3, EGR1, SIRPA, OSBPL3, SHFL, SEZ6L2, S100A9, PIP4K2A, CPEB2, ITGAX, SIPA1L1, KLF12, SLCO2B1, RCN3, RASD1, GNAS, CD83, RBMS1, DNAJA4, TIMP1, CX3CR1, SORT1, WWP1, SLC38A11, CIDEB, HSPB8, LONRF2, SERPINB9, TMEM59L, ARPC2, CSPP1, CREG1, DENND11, DAB2, TUBB4B, ADGRL2, RIOK1, IFIH1, PRPF38B, TAB2, GSN, KIF21A, CD53, GNA13, NPAS4, WHAMM, VPS26A, YBX3, CDC42EP3, CNPY3, CDH5, SH3BP2, CHD7, NR4A1, ZFYVE16, NR5A1, GDF15, TPT1, APC, DYRK2, IFIT3, CPE, MDK, ANKRD36, ELL2, OSTF1, RCAN1, BAZ2B, CCL2, CLDN7, RCAN2, FAIM2, RGS10, DYSF, PTPN1, HSPH1, VAMP5, HK2, LMCD1, COL15A1, FCGRT, EHD4, PDGFC, SEMA7A, NPNT, HLA-E, ATXN1, C1QC, OAS3, PTPN6, ITIH5, GAS1, CHORDC1, RRAD, SGMS1, MTHFD2, PTP4A3, HIPK2, C21orf91, NR3C1, SCD, GASK1B, ZNF503, UTRN, PTPN12, PRSS22, VWF, FBN1, ACTN1, ARHGAP23, RCOR1, DPYD, ADRB2, SLC43A2, FSCN1, RASD2, PIP4P2, ENG, PALD1, SACS, PHF11, SULF1, RB1, CEP295, SNX18, GLCCI1, APBB2, ATXN7, ITGB1, F13A1, FOXO3, HERC5, COXFA4, KLHL23, BMPR2, SAT1, MAOB, MT1X, RAP1A, IL1B, DOCK8, CAST, ARID4B, ZFP36L1, HLA-DPB1, PFKFB3, GPATCH2L, FEZ2, TNFSF12, GLUL, LGALSL, ARHGAP25, ITM2B, S100A8, CAMSAP2, RPS12, RGS1, NUCB2, TAGLN2, PLEK, RAB27A, MAGED1, ATP2A2, TUT7, SAMD9L, ZBTB10, CD4, PHIP, RAPH1, PTAFR, NFKBIA, VGF, ZNF22, PARVA, SETD1B, IL13RA1, RBPJ, XAF1, PCDH9, DUSP16, TNS1, MAP4K4, LRRC4, DNAJB1, ANKRD12, RARB, ADGRL4, TSC22D3, CST3, SGK3, ELK4, BTG1, PREX2, GFOD1, NFATC3, SRGAP2, ZNF548, DZIP1, CTSO, TAF1D, TAMALIN, CCL4, TCF7L2, KCNAB2, ID2, INPP5D, CEBPD, IPMK, GNG5, CMTM6, ANKRD11, PLD3, AMD1, WFDC2, ITGA6, DUSP1, ZNF292, CAP1, SOX4, ATP1B2, PIK3AP1, HLA-DPA1, DIAPH2, IRF7, ADAM17, SIX1, SPTLC2, SLC31A2, ACTC1, NAV1, LRRN3, CDKL5, BAG3, PWWP2A, COL4A3, ARHGAP21, DHRS3, NCKAP1L, PTAR1, TSHZ2, IL13RA2, PTPRB, RCBTB2, SLFN5, C11orf96, SLC11A1, MERTK, NSD1, LMNA, ELOVL2, PLCG2, CELF4, RGS2, C1QA, NDEL1, TAF3, ARHGEF6, TMEM47, SLC16A1, GPRIN3, FAM53C, DNAJB6, KANK2, CRISPLD2, DDX3X, PHLDB2, NHERF2, RPS16, CUX1, MSRB3, CEP63, BEX2, DEPP1, VPS37B, KMT2C, IFI44L, RBBP6, ELN, PSME4, MAML2, ORAI2, SLC32A1, CHST1, RASSF5, OLR1, KLHL15, HYCC2, TMX1, NR4A2, DNTTIP2, STIM2, CCNL2, KLF10, CTSC, PTPN13, CKB, MAP1A, EMP1, GATM, SPARCL1, MAP3K8, PIK3IP1, IQSEC1, KCNJ2, SMC2, ENO1, ARHGEF2, ID1, TCF12, NR4A3, RC3H1, RP2, FKBP5, GYG1, CTTNBP2NL, GRB10, CD59, TANK, SUN2, HSP90AA1, RND1, ZBTB20, HOOK3, TSPYL2, PALMD, LPIN2, RPS29, HPCAL1, PXDN, PDE8B, IGFBP7, ZBTB38, SLC25A25, CEBPB, PIM1, KMT5A, EMP2, SAV1, MYO1F, HLF, MID1IP1, KCTD20, KLHL8, POFUT4, SMC6, PARVG, STC1, SLC16A3, ABCA1, MPRIP, EDN1, USP36, AKAP9, DOCK2, SLC5A3, NR0B1, NFKB2, PCF11, NUP50, CD34, EGR2, SSH2, CCDC80, FTH1, TYK2, KATNA1, RORA, VMP1, SH3PXD2A, OLFML2B, CAPZA1, TMEM255A, RPL37, NAB1, CSRNP1, RAPGEF2, LGALS3, ERF, TUFT1, ECE1, GPAT3, TSPAN1, PTPN18, NECAB1, MX1, OTUD1, NLN, MLH3, TSPAN5, DDX18, TXNRD1, VEGFA, USPL1, DAPK1, IRAK2, UVSSA, FAM107A, TNF, HBEGF, CTSS, TACC1, SEMA5A, RHBDF2, CEP78, ARID5A, FKBP14, KIF5C, POU2F1, TM4SF18, ERBIN, LRATD1, ST8SIA4, CHML, PAPPA, ATP1A2, ITM2A, ZRANB1, MT2A, AKNA, KLF3, ALDH1A1, CCDC88C, XPO6, GSAP, CSRP2, PDE2A, HLA-DQB1, LY86, CAMK2N1, ARL15, FOSL2, PPP4R3A, GNG11, UBC, ZFX, ZNF430, KAT6B, MYADM, P4HA1, AFF1, ELMO1, PECAM1, NBEAL1, LILRB1, EMB, SPOCK1, NIPBL, TAC4, BCL6, DDX21, GPCPD1, JMJD1C, MYSM1, EGFR, GPRC5B, CDK19, IDH1, LUZP1, POLR1F, RDX, SKAP2, HSPA1B, TMEM131L, SH2B3, HMGB2, RPL39, HLA-DRB1, TMX3, SLC16A7, PTK2, KRT8, DUSP14, P2RX7, CLIC2, HELZ, LRRFIP1, LMOD1, ZEB1, SCG3, SPOCK2, TAPBP, CEP68, NRIP3, TUBB2A, TUBB4A, SYNPO, MECOM, RALBP1, ABLIM1, ZCCHC2, SOX5, TUBA1A, COL4A1, RNPC3, MAP2K3, KRAS, LRP10, PAPOLG, PCSK1N, YPEL2, RPLP2, PLIN2, PIM2, PRCP, ARL4C, ZBTB16, TUBA1C, SESN3, CD163, JPH4, TENT5C, PEG10, HSPB1, MALT1, DCUN1D3, FOLR1, RASAL2, IFITM3, SDC4, WASF2, ESF1, ZFHX4, ZCCHC24, ST6GAL1, TNFAIP3, DDX3Y, NHSL1, TMOD3, NASP, AQP1, RIPOR2, PLS3, ANXA3, PITX1, RNF125, APMAP, BTG2, SQSTM1, HSD17B11, GPM6A, USP53, ZNF281, MDM4, BCAT1, FOXP1, RNF115, PHYKPL, ELOVL5, MLXIP, CD81, KLF4, ZCCHC12, PRKDC, PBXIP1, PPM1D, CACNA1H, ZNF618, FER, GBP1, NAB2, TAF9, IKZF2, TNRC6B, RCC2, EPB41L1, HEY1, RLF, PLEKHO1, SKIL, TMEM130, FCGR2A, KLF2, WWTR1, CHST11, ZNF532, ZNF275, SH3GLB1, SORBS2, EDIL3, AUTS2, ANGPTL2, CLDN9, PTPRC, ADAM9, DDIT4, UBR5, ARPC5, LRCH1, CYSLTR2, S1PR1, DNAJC27, PIK3CA, GNG4, PDLIM7, TRERF1, NFAT5, AP2A2, RGCC, SAMSN1, PTBP3, KLF7, TTN, MMRN2, FNIP1, TTYH2, NEU1, ALDH2, SYTL3, LDLRAD3, ITGA11, ERCC4, UACA, PLXNA2, DRC11, STING1, PPP3R1, TRIB2, SPATS2L, PUS7L, KLHL24, CRABP2, BAX, HMMR, CELF2, KLHL36, PPIF, GNG2, RIN2, CHD2, USF3, USP3, CXCL12, CCNH, GARRE1, ERAP2, MSX1, NT5DC2, CD63, SBNO1, PLEKHG2, CREB3L1, BCL2, LIN7A, GPX3, RNF122, OSBPL8, SRGAP1, DSP, RNF149, CNN3, JMY, PHACTR4, HSPA6, H2BC5, LMO2, FNBP4, HTRA1, GATA3, BAZ1A, SPARC, DIS3, IL6R, AP1B1, CLIC1, ISYNA1, DST, TCEAL7, ZNF423, SPCS3, PACSIN2, CLEC11A, ZFAND5, CX3CL1, SYNE2, TBL1X, TNC, PRRG4, LYN, ITPR2, ABCG1, ACSL3, MYO1C, PTGS2, OXSR1, MBOAT7, NRP2, TGFB2, NFKBIZ, NRN1, MAP3K2, SPP1, JAM2, CWF19L2, SP100, DDR2, IGFBP3, ARID1A, MACF1, RNF168, TAOK3, SYTL2, RBM24, SNAI1, UNC5B, FAM110A, CCDC68, PDK4, NFATC2IP, KCNQ3, THSD7A, CDKN2A, EMCN, ETS2, DUSP4, SPTBN1, ANGPT1, TIMP3, HHEX, ETV3, TRIP11, CCNL1, H2BC21, MSR1, GAS7, ITGB2, ZNF331, ATF5, MKNK2, PDE7B, KBTBD2, ZFHX3, CDK2AP2, ERICH1, CENPF, BHLHE40, CEP162, CSGALNACT2, GABRB3, HPS5, CRIP2, ARPC3, DIPK2A, NCF2, PPP1R12B, LETM2, RASGEF1B, PMEPA1, BICD2, DPYSL3, MYCBP2, LYVE1, RAPGEF5, SLC44A2, METTL21A, DSTN, QTMAN, RB1CC1, JAG2, ASAH1, RPL12, AGTPBP1, MBOAT2, HLA-B, ITSN2, FKBP15, CASP8AP2, CCDC186, HSPD1, LRRFIP2, MOB1A, MARCKS, SP140L, PTN, TOPORS, SMAD7, PODXL, APOE, DOK6, UBB, NHSL2, RAB31, B2M, FKBP1A, ASXL3, HMGA1, PTPRE, LIMCH1, AMIGO2, TPX2, TCEAL5, PCSK7, NDRG1, THEMIS2, NUP58, RUNX3, GTF2B, DOCK11, NINJ1, ZBTB11, TYROBP, BACE2, P2RY13, MAF, IKBIP, SLC7A8, CSNK1D, ARHGAP29, MCTP1, TASOR2, FURIN, ITM2C, GOLGB1, CCNG2, EPCAM, ELF1, TMEM176A, RASSF8, SMTN, USP10, GCH1, CEP350, SERTAD1, SPRY4, SLC17A6, ITPRIP, KIF1B, CXXC5, GAL3ST3, BLTP1, CEP170, ESCO1, HSPA8, SP110, S100A11, SINHCAF, CYYR1, EGLN3, NRIP1, TMCC3, MAP3K5, RYBP, NAV2, SRF, PPP1R15A, PLSCR1, DOCK4, REST, RAB8B, DPP6, ZDHHC14, HEG1, NAMPT, HSPA5, MAN2A1, FAM111A, CDC37L1, JPT1, CKS2, JOSD1, SETD2, CILK1, PSD3, GABPB1, ARID2, CD74, HIC1, CHGA, CALR, TTC3, LY6H, KCNK1, ID3, FNBP1L, IL1A, TAP1, FEM1C, PDLIM5, PCDHB4, DENND3, HSPE1, H3-3A, ELK3, MXI1, IL18BP, MYO7A, RDH10, PEX5, C1orf162, RPLP1, RCAN3, INO80D, RHOJ, UBE2D1, SYNJ2, DHTKD1, PTPRJ, NEFH, PDE3A, SNX10, MAST4, MEGF9, RPS2, DIRAS3, ZNF641, PIM3, PIK3C2A, TPM4, GALNT2, SYP, GNAL, ACTG1, ATM, TCEAL9, CABLES1, GNB3, IFNGR2, ENPP1, CCNYL1, ARC, CMIP, WNK3, MRPL18, CPVL, HLA-DRB5, SCG2, PKD2, LPAR6, COXFA4L3, RND3, HEXIM1, SYT5, MT1F, PPP2R5A, SPATA13, ARHGEF40, YPEL5, ACTB, RPS6KA3, CNOT6L, SRSF7, GUCY1A2, NLRP1, USP51, TIPE1, HIF1A, SAMHD1, SELENOP, PTK2B, SLC16A10, SCG5, CD69, INAFM2, MBD2, PNP, CSGALNACT1, PDGFA, DOCK9, SLC25A37, ENO2, NNMT, RCSD1, ANXA1, SEMA6A, HES1, HLA-A, MAP3K20, METRNL, PDLIM3, MAFF, AR, PHF12, APOL6, CD37, SESN1, RPS28, ENTPD1, ATP2B4, CD163L1, AKAP12, CCND3, FRMD4A, RASSF1, SMAP2, LEPR, MEF2C, MCL1, RNF38, OLFML3, KBTBD8, SREBF1, CREB5, LRRIQ1, MT-CO3, ATP10D, MTSS1, FGD4, INTS6, COL1A1, KDM6B, FNBP1, SESN2, TBXAS1, EIF4A3, GIMAP7, LTN1, HSDL2, BAMBI, CEMIP2, ANGPT2, GPM6B, COL8A1, STX3, IFIT1, SHANK3, ADD3, LY96, ZMIZ1, GJA1, NEFM, BOD1L1, LDLR, CSF2RA, THRB, NOTCH4, ACTR2, DCBLD2, ACSL4, PATL1, ABTB1, TGFB3, COBLL1, RBM5, ING1, CA2, MTHFR, RALB, NFATC2, TBC1D5, TMEM88, GBP3, HPGD, SNTB2, PTPRG, JDP2, JAG1, RUNX1T1, MED13L, GIMAP4, MAFK, ZNF37A, CDC42EP4, MGAT4A, FZD3, PXDC1, RFX1, SUCLG2, RXRA, GPSM3, PLIN3, DGKE, LTBR, WASHC4, CCDC88A, BMP5, AKAP13, H2AC6, FSHB, PCDH17, USP15, CNTLN, PRLR, GABPB2, TCEAL2, GPR4, SLC15A4, FAM89A, H1-2, TNFSF13B, BTN3A2, CDC42SE1, UBE2S, ETV1, CYGB, CFAP20, SH3BP5, EEIG2, PLP2, BCAM, PEG3, F3, SFT2D2, B4GALT1, HMGCS1, ARL4A, HLA-F, STAT3, CHAC1, APLP1, TMF1, EML4, HLA-DRA, TP53I11, CFAP44, MEIS2, FAM107B, SP1, MKNK1, KLF13, MAT2B, CDKN2B, S100A16, GRAMD2B, SLC44A1, ZFP36, BTBD7, IL6, CPM, WIPF2, SH3BP4, CREBRF, ADAMTS4, NFE2L2, GADD45B, FAM53B, ZNF652, MCAM, ERN1, ICAM1, RTN1, REL, HSPG2, LRRCC1, VIPR1, IGFBP5, NPTX2, G0S2, PPM1K, ECM1, CNN2, FADS1, NCOA3, CREM, PTMA, TCF4, PTPRN, PERP, HERPUD1, MID1, PRR13, ROCK2, KBTBD11, EFNB2, PARP14, ZC3HAV1, LGALS3BP, CD55, PSAP, PCSK5, UBR2, SIAH2, TMEM154, UGCG, BRI3, GLIPR1, UCP2, LIMS1, RHOBTB3, MXD1, PLXNC1, MTDH, ZNF117, MIER1, MYH9, TGFBI, GRN, CBL, TUBB2B, SIPA1L2, ACAP2, TMSB10, LRRC8A, TSPO, CITED4, SPINT2, PLEKHA2, SH3BGRL3, WEE1, AGO3, XRN1, ADCY7, IGSF1, ZNF844, MARCKSL1, ARHGDIB, PDE3B, TLE4, RNF44, PIK3R1, NBL1, SETX, DAAM1, FOXO1, FYN, CHMP1B, EP300, SLC12A2, WAS, DDIT3, IRS2, TNIK, LCOR, TMPO, GOLGA4, PPP4R1, BRD2, GRK2, COL22A1, SRGAP2B, TGFBR3L, RASSF3, GJD2, PLCB1, ASAP1, SPECC1, ADAM28, SMARCA1, ZBTB7A, FBLN5, SNX5, F11R, TPP1, HSPA1A, POGLUT1, NCEH1, ATP8B1, PARP9, ATP2B1, MGAT1, S100A10, ZFP36L2, NAGA, SCML1, KIAA1217, CLMN, LRATD2, RBM22, JUN, ARG2, B3GNT2, CKAP4, TOB2, CAMK1D, GCLC, ZEB2, CALD1, PDLIM1, CPLANE1, REEP4, C4orf46, CENPE, SLC38A1, GJB7, SETD7, CYB5D1, FRMD4B, SH3KBP1, CALY, SHPRH, BIRC6, RARA, SERPINE2, AFF3, TMEM43, EGR4, IGF2R, PCLO, COL5A2, C3, ADORA3, CTBP2, CAPG, EGR3, CYFIP1, SEZ6L, PARP8, PID1, NPC2, CTSH, CD14, PABPC4, MDM2, MMP2, MYO10, HERPUD2, DDIT4L, LRRC58, CEP85L, LAPTM4B, RICTOR, MT-CO1, SHISA5, NRP1, AIDA, STMN2, AHNAK, IER2, SDCBP, PMP22, NPL, TDRD10, CACNB4, PCNX1, TGFBR3, RGS16, CYRIB, TRA2B, CDV3, H4C8, SEMA6D, RNASE1, FCER1G, ZNF703, LIMA1, CDK12, ITPR1, NEDD9, UCHL1, SPPL2A, LY6E, THY1, SLC1A3, CYP4F3, EPHX1, SFRP1, KANSL1L, IL1RAP, PNRC1, FKBP4, TAGAP, IGFBP4, TPSB2, KALRN, DIAPH1, PTMS, GADD45A, TSPAN14, SLC26A2, PRPF38A, PSMB9, APOC1, NKTR, PAPSS2, CREB3L2, TMEM123, FILIP1L, SUSD6, NFKBIE, NBN, CD151, SLC7A11, MXRA7, CDKN1A, CNTRL, GNAI1, PICALM, AGO2, PITPNC1, BCL2L11, IRF1, ANP32A, PPP3CA, LNPEP, TMT1A, MAN1A1, ISG20L2, SERPINI1, NSG1, KLF6, SIX4, IDS, KLF5, TPPP3, BTBD8, SYNGR2, APOL3, NUFIP2, SLC30A7, ITGA5, KCNK3, CPD, RGS4, ATP11B, CD8A, PAK1, MBNL1, DNMT1, ZC3H12C, JCAD, MCF2L, SULF2, MAP7D3, MAPRE1, DNAJA1, TRANK1, APPL2, CTSB, CIART, SLA, PLPP1, RAI14, GNAI3, SLC22A17, ABI1, CRIM1, HLA-DOA, SNX27, PDE5A, CD99, ST3GAL6, RADX, MINDY2, MON1B, JUND, ALOX5AP, NUDT3, MYL12A, PREX1, SLCO3A1, EFHD2, FRAT2, IPCEF1, FCN1, RSAD2, CREBBP, TMSB4X, PLAUR, ZDBF2, HSP90B1, RPS6KA5, FILIP1, PLK3, CFL1, C2orf80, FXYD5, NCK2, CCL3, STK17B, DCLK1, CRK, TXNIP, TMEM97, TMX4, IER5, NAF1, COL6A1, NTRK2, MT-CO2, POLR2J3, MT3, PLPPR4, SLK, CHD1, STK4, INSR, RASA3, TFRC, NR1D1, SLC2A3, LTBP4, GAS2L3, SGK1, PEA15, CTXN1, CGAS, SCN1B, TRIM56, ZYX, FSTL3, ZFAND2A, SCN3B, DAZAP2, ABHD5, CALB2, CCK, CCL3L1, ATF7IP, ITSN1, LDHA, SLC12A6, FOSB, DHCR24, KCTD12, CH25H, GAPVD1, TRIM22, ETV5, JAK1, RAB11FIP1, TJP1, OSBPL11, VCL, CFLAR, VWA5A, BASP1, IER5L, INSIG1, SOCS4, SVIL, CWC25, NCKAP5, SOCS3, TAGLN3, SORBS3, EPS8, HYAL2, ATP11C, INPP4B, NMB, SYK, RNF19B, CEP126, TET2, FOS, SEC14L1, GNAI2, BHLHE41, NUSAP1, RIPK2, ZNFX1, ALAS1, IRAK3, RAMP2, ITGA2, HCK, MT1E, SPON2, CYRIA, FRY, RNASET2, SMCHD1, LGMN, LDB2, RHOB, MOSPD2, TIPARP, UBALD2, CFH, TBC1D1, SLC1A5, PRKG1, FTL, ARHGEF7, ARHGAP6, TNFSF10, GAN, RNF19A, GM2A, RPS18, LEO1, CHKA, CLU, TSC22D1, ANXA2, PLXDC2, LMO4, HAVCR2, CHSY1, SLC40A1, MSMO1, ATP1B3, MYLIP, ECRG4, LAT2, VGLL4, ARRDC3, FAM76B, QSER1, CD302, FBXO32, ZNF33A, STMN1, NSG2, HMGCR, FLRT3, TOB1, WDFY2, ATP1A3, ALKBH5, NFIB, FHL2, COL1A2, MAGEL2, GBP4, MAP1B, MAPKAPK2, CPLX2, SPRED1, MDFIC, ARHGAP18, PIK3R3, SLC30A1, JAKMIP2, BEX1, SIRT1, HLA-C, CYBA, NCOA7, RESF1, ABL2, PHLDA1, B3GNT5, MYOF, HSPB6, OGFRL1, IFI16, FMN1, TRIB1, THBS1, MEF2A, KLF9, RBM47, DNAJB4, ST3GAL1, CLIC4, ELAVL3, DNAJB5, JARID2, MORC3, PDGFD, DYNC2I1, FOXC1, DLL4, PTGS1, BNIP3L, NREP, SHISA2, ZBTB2, GCA, UGGT1, ATP1B1, CORO1C, LPP, BLVRB, BEX3, ITPKC, NFKBID, LHFPL2, PHC2, GBP2, APOL1, CXCL8, SPRY2, ZNF106, LGALS8, ZFC3H1, SOCS2, YPEL3, SLC20A1, TENT5A, RBMXL1, MEF2D, SKI, NOL8, CLN8, CAMK2D, NEK1, FZD7, FERMT2, SELPLG, CITED2, SGMS2, MIDEAS, EPHA2, CCL4L2, PHF20, DSE, GAB2, TSPAN18, VWA1, RASGRP3, ZNF189, TBC1D9, PPP1R3C, TMEM165, WFDC1, CD9, EPB41L2, TLCD2, DBI, PTPRM, RPL29, BMP2K, IFRD1, SPOPL, LAMB1, FMNL2, SORL1, ARID3A, C7, GPATCH11, NPAT, IQGAP2, BST2, SLC38A2, PLVAP, SSR4, LRIF1, TSHZ1, TUBA1B, TOP1, JUNB, VASP, SRGAP2C, PGM2L1, USP11, GEM, TULP4, HECA, PER3, ARID5B, ITGA1, RPS27, SLC6A6, CHGB, ACE, POGLUT3, REV3L, CTSD, IRF2BP2, EVI2A, BIN1, IFI6, RASEF, TMEM176B, CRYBG1, INA, DLC1, SPI1, NRBF2, VSIR, SDC3, ARID4A, KLF11, PRKD3, ITGB5, COL9A2, FAM13A, HOMER1, LAIR1, RNF213, H3-3B, IVNS1ABP, ACER3, TLE3, DOCK5, PPP1R15B, CRYGD, CSF3R, ASAP2, HOPX, ABHD2, DMD, NNAT, RRBP1, PHACTR1, NR2F2, ADGRG1, NCAPG, RHOG, KMT2E, MLLT1, PLAT, CCSAP, ANTXR1, EGFL7, PPP1R18, SYNJ2BP, RAB3B, LRP1
Column: Table3.xlsx-Tumor_markers_in_Fig_2C-Unnamed_7

Paper: PMC13144082
